Gene lists read by software from the paper's tables and supplementary files (Rummagene). Names were converted to human gene symbols, whatever the organism studied; row order is not kept.

Genes (7): STAR NR5A1 AAAS MC2R CYP11A1 NNT MRAP
Column: zeg284.nxml--Gene_Chromosome

Paper: PMC4701852
